Paper: PMC12790726 (part 1 of 5)
Gene lists read by software from the paper's tables and supplementary files (Rummagene). Names were converted to human gene symbols, whatever the organism studied; row order is not kept.

Column: mmc1.pdf-3-Gene; mmc9.pdf-6-Gene
Genes (9): HLA-G, TNC, CDH10, GATA3, KRT7, ELF5, TFAP2C, GABRP, MMP2

Column: mmc1.pdf-4-Primary_Antibody; mmc9.pdf-7-Primary_Antibody
Genes (6): ELF5, KRT7, GATA3, TFAP2C, HLA-G, SDC1

Column: mmc3.xlsx-Sheet1-Table_S2_Roost_et_al_2019_and_Rostovskaya_et_al_2022_Amnion_TE_gene_lists_related_to_Figure_2
Genes (190): HAND1, DYNC2H1, RBFOX1, DIXDC1, CCDC24, ASPHD1, LPAR2, RNF180, LDOC1, AXL, DLGAP1, RAB37, GPR162, SMPD3, ME1, TMEM98, FAM110C, CDH10, CPT1C, FGF11, FREM1, BICD1, MATN2, KLF12, PCDH7, PLSCR5, XKR6, DIRAS2, CGREF1, SORL1, TEX15, GPC6, LEF1, SALL2, TUB, EVC, SEZ6L2, PIEZO2, COL12A1, SEMA3C, GNB3, MYOZ1, WNT5B, BRSK1, CNN1, PDE6B, PDGFC, PSD, GDAP1, GPR173, PLD5, FBXO2, GALNT14, LYPD6B, PTCHD1, CLDN15, MACROH2A2, NELL1, ODAM, DLK2, SHF, ZC3H12B, ADAM11, KIF26A, GPC5, GPR161, FBN3, UNC5D, CDON, SPHK1, CADPS2, PCDH19, SMIM10L2B, ROR2, TENM4, OSBPL5, ANO9, VTCN1, MYO3A, ARHGEF19, TTC39C, MTUS2, CA11, TMOD2, LRRTM4, KCNMA1, GALNT13, CACNA1H, MUC12, NOL4, ZNF804A, BNC1, CSRNP3, RSPO1, WFDC2, GUCA1A, CBARP, TAFA5, ZFYVE28, HOXB6, SLIT3, RIMBP2, MAP3K21, TNNT1, MAGEL2, CA3, MYRF, OXTR, SHISA9, PODXL, POSTN, ERBB4, HAAO, CRTAC1, MSI1, TIGD1, DRC11, COL23A1, NUDT10, ARHGAP40, AGRN, IGLON5, HMGA2, RCAN1, COL9A3, CDH2, LRRN1, EFNB3, MUC16, DDR2, PRELID2, SARDH, IGFL2, NEO1, CNTN1, CERS4, TNC, TSPOAP1, GARNL3, SMTNL2, KHDC1, PCDH9, RFLNA, MRGPRF, GABRP, RIMS2, ZNF785, TRNP1, GABRA5, PKDCC, EDN1, KCNN2, NRTN, ZNF516, WNT6, GNAZ, PPFIA3, WNK3, CTNND2, MUC4, PDE1C, XKR7, WNT10B, KNDC1, DMKN, FAM171A1, C14orf132, ADAMTS3, NXPH2, DOCK3, TMEM130, RGS4, ELMOD1, CDK14, CXADR, CRABP1, NDNF, LRRN4, SOX9, CPNE5, ADRA1B, SHISA2, CAMK1G, FGD1, UAP1L1, P3H3, CTF1, LRFN1, KIAA1614, ALPK2

Column: mmc3.xlsx-Sheet1-Unnamed_1
Genes (350): NOP58, TAGLN2, EBNA1BP2, ST3GAL4, DDX20, NLRP7, CLSPN, NMI, GTF3C4, GRPEL2, GNB4, ICMT, GNL2, BET1L, WDR18, SALL4, SLC35F6, CCT6A, LRRC14, ABHD5, RAB7A, ILF2, STIP1, LMNB2, ALDH4A1, KEAP1, MCM10, HS3ST3B1, DPH2, TSPYL1, PDCL, PTN, TUBA1C, HSPA8, MLLT1, DDX21, MRM1, P2RY6, TM7SF3, NEFH, EHD4, PPP6R1, EIF5A, METAP1, MED16, NLE1, MRPS7, AHSA1, HIF1AN, GOT2, TMEM33, CDC42EP1, SKP2, CIAO1, CNEP1R1, DSCC1, UPP1, TOR1AIP2, FASTKD3, HADHB, EYA3, ARPC4, C1QBP, MYC, ZNF141, DHX30, ZNF761, HMGA1, TMEM97, QPRT, SDHD, HAUS6, NCLN, HAUS3, SGTB, STARD7, RRP1B, MTHFD2, NUP160, MYBBP1A, DIMT1, CDK1, MDM4, NR6A1, URB1, FSCN1, CNOT11, ADAM9, LIG4, COASY, TMTC3, GATC, CEP78, YWHAE, KARS1, CCT2, IFRD2, SLC25A38, HUS1, AEN, SDHC, DHCR24, PGM2, TCTN3, HPDL, DHX33, GTPBP3, PEF1, STARD3, CDCA8, TK1, BYSL, NUP98, PRADC1, PSMD5, BAG1, MAD2L1, RAF1, CDK7, PPIL2, COQ10B, ITSN1, RIC8A, RRP9, MAVS, ARMC6, CTSV, ITGA5, PLEKHA8, DRG1, LETM1, BNIP2, RAB1B, NUP43, MAT2A, CLN8, ZNF121, PAK1IP1, CPSF2, ARL4D, ELAC2, ZNF296, CXXC1, CDC25B, TUFM, TRIM6, NSMCE4A, MON1B, URB2, ABCF2, LAS1L, CTSL, HSPA2, INF2, MARS2, HSPA4, CDK5RAP1, SGTA, SERP1, ORC6, TEAD4, TMED4, WDR5, EIF4G2, NOL6, ERCC3, RNH1, CHMP7, TMEM192, PSME3, TPMT, PNPT1, RAB1A, NUBP2, EXOSC2, NSUN2, ASB6, NCK1, PUF60, EXOSC9, XRCC2, E2F8, PEPD, PSMD8, DNMT3B, CBL, MAK16, MPZL1, NUCLEOLIN, RAP2B, ATAD3B, RRM2, SCD, DNAJC5, TPST1, EIF2S3, STK17B, ALAD, SHMT1, GOLGA3, CCDC86, NOL9, CORO1C, NPLOC4, GINS3, TMEM109, NCAPG2, EWSR1, LMNA, TRIM59, SMIM12, ILF3, PRCC, DDX5, WDR4, HPRT1, ZNF106, RANBP1, SLC25A44, PHB2, TNFAIP1, GFM1, DEDD, PSMD2, DCLRE1C, KIF2C, IMPDH1, CCNB1, PPRC1, UBAP2L, DCTN5, SLC25A11, LARP4, TOPBP1, RAD54L2, MLX, PALB2, RUSC1, RANGAP1, SFXN1, UTP18, RAD51, NOC2L, NAE1, ATP11C, QTRT1, TMPO, TIMM44, DR1, BTF3L4, HSD17B4, TOR3A, DNAJA3, WRAP53, RRP36, UTP20, PGM2L1, IMMT, GEMIN4, ZNF480, TFB2M, ATP6V1A, HTATIP2, SLC35A4, CCNA2, EIF2B1, SLC30A6, RAB3B, TXLNA, GMFB, CTH, RRS1, GNPDA1, ZNF791, TFRC, AUNIP, ZNF823, RRP12, CCT5, HDHD3, PPA1, TMEM184B, PLEKHJ1, HSPH1, YRDC, QRICH1, THAP4, TMEM69, RNPS1, TIMELESS, PRMT6, CDV3, S1PR2, BLZF1, GFM2, UTP14A, TIPIN, EIF2AK1, PTDSS1, ATP13A3, DNA2, RABGGTB, NLRP2, CCDC137, DPH7, RNF168, CHORDC1, MRPL44, DDX49, DDB1, PPIF, GGH, NOL10, RCC1, BOP1, PIGW, MECR, PSMG3, PTPN11, DUS1L, TKT, UBE2N, GNL3, DPPA3, SRRT, GNS, PRPS1, NAA50, NOP56, EARS2, UHRF1, BLTP2, RCBTB1, RHOT2, FADS2, SOCS4, ERAL1, SKA1, GPS1, PPM1G, PTGES3, PLBD1, SLC38A7, PGAM5, SLC35F2, TICRR, ADI1, MIDEAS, CHP1, TRIAP1

Column: mmc3.xlsx-Sheet1-Unnamed_2
Genes (182): NXT1, MVK, DHRS7, KYNU, KLHDC8B, MAOA, PFKP, EMD, AQP3, PLAT, CHST12, TJAP1, GNG12, ANKS1A, ALDH1B1, KRT23, WSB2, DDX39A, IRF2BP2, FOXK2, E2F3, AP2S1, ZBTB24, KLHL21, ASB1, FNIP2, EMC8, NQO1, B4GALT2, CSRNP1, SDC1, MLXIP, BTN2A1, TPST2, CDKN1A, RPL3, HNRNPH1, RSPO2, BUD13, DUSP3, TTC38, IRGQ, SERPINE1, DFFA, ZNF689, IRAK1, PHF8, AURKAIP1, TIMM50, TTC9C, DCTD, SLC1A5, ENTPD3, GCLC, TRMT5, CCND1, XKR8, ACTB, PLIN2, TROAP, ST3GAL2, ATPAF1, DPAGT1, CCNB1IP1, STIM1, LRRC47, SLC66A1, CCDC85B, WDR74, POGK, SDF2, SPC24, ENDOD1, DCLRE1B, PDXK, ETS2, POR, KLHL23, AGPAT2, TMOD1, TUBB6, TOMM34, CDK16, CHRAC1, TOP1MT, FANCG, CCT3, PSMD11, SLC35B2, KIF14, TAOK2, POLE2, MDH2, VOPP1, FOXRED2, COLGALT1, CDR2L, GBA2, GOLIM4, HENMT1, MYADM, NDEL1, CHST2, METTL17, PRNP, PSMC6, DDX59, TBC1D20, ZNF397, HARS1, DUSP7, ZNF445, FGFR4, ZDHHC8, FGFRL1, TTLL12, CRIP2, LRRC8A, PFAS, HACL2, DOLPP1, NSUN4, USB1, PCNA, E4F1, HSPB8, ZNF557, SNX11, BRAT1, CENPV, GORASP1, KDM6B, ADD2, ASS1, RGS19, DKK1, RRP8, WEE1, MTFMT, RNPEP, CCNDBP1, PYGB, SBSPON, ZNF496, CRELD2, LSS, MTR, COPRS, AURKB, S100P, TMEM161A, ZBTB11, LIG3, PGF, NPFFR2, TTL, SLC29A2, NRSN2, CLP1, NOM1, GMPS, EOGT, LDLR, SYMPK, FPGS, SLC25A22, NR2F6, NDRG3, DHX34, ZNFX1, FANCB, CDC37, YDJC, TNFRSF1B, SRD5A1, STARD4, UNC45A, G6PC3, UCK2, RSPRY1, RNF25, ARHGEF1

Column: mmc3.xlsx-Sheet1-Unnamed_3
Genes (354): PRR9, SALL1, TIMP1, PTRH2, DESI1, NOP16, HOXA13, LRFN5, HMOX2, PTGFRN, CAPG, IVD, GPRC5B, TLR4, GAL, NUDT5, SANBR, ADAM19, HYLS1, HOXB9, MOB3A, RGS10, NDUFV3, ABTB2, LRRN4, PDLIM5, USP13, MAD2L2, COL5A2, ARHGAP42, HDAC7, NGDN, NDUFB3, PPP1R18, TCF19, NID2, CNTLN, MAP3K13, KIAA1671, MRPL15, CTBP1, TSC22D3, MAP7D1, CHSY1, SERPINE2, CLMP, IBTK, CNN2, UBE2T, MT1X, BDH2, CAP2, RGS13, SACK1G, TSPAN17, ITPA, RUSC2, TIMM13, LGALS3, PCOLCE2, CCT8, CPPED1, MAP2K3, DYRK2, SLC25A19, TSR3, LNPEP, TMEM120A, TMEM141, PDLIM7, TNFAIP3, VAMP5, NTS, PTPN13, TCF25, AKT1, ARHGEF40, GALK1, XXYLT1, IAH1, TMEM160, SPRY4, UBLCP1, ZC3HAV1, THEM4, RPL29, ATF3, YBX3, PDGFRA, EFNB2, HOXB7, WNT5A, TSPO, DLL3, NMT2, MALSU1, FANCA, TMEM185A, ST3GAL1, UBXN8, MRPL54, F2R, AGPAT4, PGAP6, RBM46, SORL1, EFEMP1, SLC44A1, CISD3, PSMC3IP, SLC19A1, GRINA, EPB41L2, SLC39A8, MICAL1, SNRNP25, NFIA, VWA5A, UACA, PMP22, CERK, SIPA1, SBDS, CRMP1, TRPT1, PSMA7, C1D, TTLL5, SPRY1, PSTPIP2, SYVN1, BMP2, KATNAL1, RND3, FAM3A, RARG, POGLUT1, NTAN1, HDDC2, ITGAV, RNF220, S1PR1, CLU, SCARB1, CDC123, THY1, GYPC, IL27RA, USP11, HMGN3, ANKLE1, PCDH17, ARMCX2, MLLT3, PKDCC, FSTL3, MTPN, SNRPB, THAP11, LRRC32, SPRED1, TNFAIP2, RPL26L1, RPL39L, DNAJC9, NQO2, NCS1, GOSR1, BMP1, PCBP4, TEK, SMYD2, RASA3, HOXB6, EPHA2, EPHB2, JUN, RHOB, ALG5, MLEC, PLXNB2, PRCP, NNAT, JAGN1, GCNT1, CYTH2, ACOT9, CDCA7L, ETV4, APLNR, RGS4, CMC2, SSR2, SH3PXD2A, TNC, WDR72, CGNL1, CMTM3, ZNRD2, SLC25A37, ST6GALNAC3, REEP4, DENND4B, ANKRD50, BBS7, DUSP23, TMEM92, FKBP11, SLC7A1, PHLDB2, MLH1, KBTBD2, IL13RA1, PITX2, APBA2, TIMM22, RSPO3, CMBL, CREB3L1, THBS1, PBDC1, PAPSS1, TIMM23, CCS, DGUOK, CAPN5, HIGD2A, CGA, SUMO2, TP53I11, ANTXR2, CHST14, DBI, ZFAND2B, MRPL16, LBH, MAP3K3, TSPAN18, TIMM10, FLNC, HOXB2, ARSL, MCTS1, UBE2C, EHD3, NOL7, TRPV2, KLF7, NNMT, KCTD7, ARMC9, SCRN1, TMEM200A, RABIF, PON2, DDAH2, SLC35B1, PPP1R14A, TIMM8B, IFT46, RNF213, HOXB5, MSN, TFPI, KHDC3L, ELK3, SDHAF2, CCDC167, KIF5C, KDR, ZCCHC24, IFI16, TMC6, RCN3, TUBB2A, ANTXR1, STAT6, GYG2, IFT57, NDUFB9, HOXA10, ANXA1, COTL1, TNFRSF1A, TSEN15, ACTC1, ADAMTS1, FDPS, FYN, TMEM11, CLDN23, TBC1D16, CDH11, TMEM98, RBPMS2, SLC2A6, ECI1, LIFR, NES, AGTRAP, PCDH10, UCHL1, NSMF, GPN2, PTRHD1, ZNF516, LIMD2, CMTM7, GATA4, TOB1, SOX11, PPP1R3B, FAM171A1, TIMP3, CCL2, AFAP1L2, GAMT, HLTF, GFPT2, ELOF1, IGSF8, JAG1, CCT7, EXOSC1, RIT1, ENC1, PLK2, PHLDA2, UBASH3B, ZNF280B, GNAI1, PUSL1, CERCAM, POLR2H, RGS2, ZNF830, IKBIP, TEX30, SH3PXD2B, MRPS2, VCL, SNAI1, RBP1, ITGAE, IFNGR2, IGFBP4, LIPG, ZHX3, TCF7, TNFRSF10D, PHLDA1, POLR1D, HERC2, SNAPIN

Column: mmc3.xlsx-Sheet1-Unnamed_4
Genes (353): ADAMTS12, SLC25A5, DMKN, POLR1H, FAU, BMP4, RPL11, CKAP4, COL6A2, DISP1, KIF2A, RNF181, FLRT2, GNAI2, COL4A1, PAGR1, FUOM, RPS28, CSTB, ABHD14A, EIF3K, NDUFB10, PLA2G12A, SOX9, CDH13, CADM1, LAPTM4B, LGALS1, TMED1, GREB1, PRICKLE1, SNRPG, CTSB, RPL30, TMEM126A, PSMB3, RPL22L1, RPS14, VIM, SAT2, NDUFC1, TP53I3, EPN2, POLR2I, NDUFS4, CHCHD10, RPS27, TMBIM4, PLEKHO1, ITM2C, NME4, SNRPE, HMGA2, NT5DC2, SMAD3, THOC7, FLT1, RPL38, ATP6V1F, ATOX1, TMEM107, NOP10, EPAS1, ATP12A, OST4, FN1, ID2, MDK, RPS8, GPX7, SAT1, ANXA2, KIF26B, METTL22, DYNLL1, ANAPC15, SRI, PDK3, LIX1, KAZN, TMEM216, ANXA4, NDUFA12, SMS, CPXM1, HES1, TGFBR1, PFN1, TMEM147, SCNM1, COL3A1, ID3, LPGAT1, ERH, PCDH7, RPL37, KLK8, HSPE1, FBLN2, TSPAN3, COL6A3, RBFA, MGST1, RPL27, CUEDC2, HAS2, NDUFA2, ZNHIT1, IFT27, CRABP2, PTPRD, FABP5, PAFAH1B3, HGF, CENPW, TMEM60, PRELID1, RPL5, PSME2, TMEM101, PBLD, LAMTOR3, IER3, PXDN, NRP2, SMIM19, BAMBI, PTPRK, SON, CNN3, EGFL7, PSMD7, CSRP2, PITX1, CUTA, TMEM256, HEY1, DENND2B, RPL32, AIP, COPS5, ITM2A, TSPAN12, NHP2, TTYH3, VCF2, TMEM258, SH3BGRL3, PPIH, TERF2IP, GLRX2, RC3H2, ROMO1, TSPAN4, SNRPD2, COXFA4, EFEMP2, MRPL33, SLC39A4, SEC61B, MRPL40, RBMS2, MTHFS, SSB, SLC7A3, RPA2, EIF1, GPC4, MRPS21, SH3BGRL, CRISPLD1, CKS2, RPL10, NUAK1, MYL6B, MAP3K1, ARMCX3, BCAP31, RPL35A, NDUFB11, COL1A1, ADAMTS9, MCOLN3, UNC5C, PFDN5, GSTP1, HPN, CREB3L2, SLC16A3, NANS, NDUFC2, DPYSL2, ROBO1, RPL34, SIVA1, UNC5B, FAM216A, SFT2D1, FNDC3A, RPS24, CDIP1, NDUFA1, SNRPF, RPS12, HDHD2, COL6A1, MRPL41, APRT, FAM114A1, LSM6, NDUFS5, LSAMP, ENY2, PPIB, FGFR1, SERPINH1, SLC25A6, COL4A5, BMPER, MRPL51, NETO2, TOMM7, MRPL36, UBA52, BANF1, TNNT1, RPS21, BRI3, CAPRIN2, EBPL, RPL37A, BCKDK, S100A10, DPYSL3, PTDSS2, NUDT1, POLR2F, PSMG4, PTOV1, ADAMTS18, RPL26, RBX1, IFT25, ZNF462, MEIS1, RPS27A, GNAS, ISL1, NDUFB8, AKT3, DOK4, SOD1, SLC36A4, TLE5, SLIRP, COL1A2, NUBP1, GMPR, CHMP4A, NDUFB4, TMSB10, TRIB2, NAV2, FKBP10, MARCKS, SURF2, PDZRN3, CCDC28B, RASSF3, RPL23, POP5, RPL18A, TXNL4A, SYPL1, TAX1BP3, EIF3F, CDH2, PDCD5, EPC1, COL4A2, COL27A1, MDGA2, WNT3, TMEM88, CSNK2B, RPL9, GPX8, DHRS3, TRIM14, SNRPD1, LSM3, ABRACL, RPS18, NRP1, RPL7, LSM7, ERCC1, OBSL1, MED31, UCHL3, RPS11, GPX1, AP1S2, BABAM1, TPM2, BLVRA, SNX7, ID1, RPS15, EMP3, RPLP1, EEF1E1, EPB41L4A, FREM1, RPL13, JUND, TXNDC17, SLC16A2, DYNLT1, CREB3, MIMS2, SLC25A4, FAM13A, NSA2, RPS29, LITAF, ROR1, RSF1, TAGLN, CSNK1A1, RPS23, ETS1, EIF6, CLIC1, GMPR2, ARL3, RPL35, UQCC5, MYL6, GSTO1, GOLM1, CISD1, SIPA1L2, FAT3, MRPL11, PODXL, ALDH2, TRO, SF3B5, SEC61G, MRPL52, PDPN, STOM

Column: mmc3.xlsx-Sheet1-Unnamed_5
Genes (419): NMNAT1, NAALADL2, ENPP5, PAM16, FUCA1, HIPK2, MBD2, ZNF385D, NALF1, RAPGEF5, MFAP2, FOSB, ADRA1B, CNKSR2, ACSM3, ATXN1, CCDC107, FAM156B, SLIT3, KCNMA1, AKAP7, RPL36A, KIAA1328, TMEM45A, ASTN2, GABRG3, DYNLT2B, RUNX1T1, MAML2, HSPG2, PDZRN4, ZNF521, MYLK, BCKDHA, CACNA1D, LIN37, NGRN, TJP2, KIRREL3, ZBTB20, MAB21L3, DLK2, CACNA2D1, RDH5, PARD3, FOXP2, PBX3, SPINT2, POT1, FKBP2, DLL1, DLK1, RUNX1, ZIM2, FAAH2, RABGAP1L, EEF1G, EGFLAM, SLC24A3, UTRN, FBXL7, MNS1, SERF1A, GABARAP, KCTD8, SVIL, MACROD2, CTNNA3, SPNS2, ARHGAP31, BACE2, MTFP1, RPL21, HDDC3, SLC22A17, PKD2, PTPRZ1, DIABLO, CST3, PCP4, LOXL2, PALM2AKAP2, RARB, TCF7L2, PCOLCE, SAMD12, ANKHD1, NELL2, PLCXD2, GPS2, ANK3, ASB14, LARP7, PDK1, BTBD9, MEMO1, PBX1, SREK1IP1, PRICKLE4, SLC4A4, GCA, PSENEN, DYNLRB2, GPC3, TNFSF4, MRPS18C, ZHX2, RAD51B, COL11A1, ARL15, PCDHAC2, PLAC9, CCND2, PDCD6, SNTB1, RNF145, TCF4, DPM3, FSTL1, TRAPPC6A, RGL3, TRIM58, RNF5, NDUFA7, FARP1, MEST, ADAMTSL3, P4HA2, DIP2C, TFAP2B, ZFPM2, SLC51A, APOA1, CREB5, EPHB6, MDP1, AGAP1, CRIP1, RABAC1, PDZD2, ERICH2, SDK1, GABRP, PARP8, PLS1, CKLF, IFT43, MRPS28, PDE3A, POLR2J, NREP, VTCN1, ANG, OPHN1, DHDH, SLK, POLR2J3, FOXP1, SERPING1, PPP3CA, NUSAP1, CLDN6, BOLA2B, TCF7L1, WDR83OS, PTPRF, LRRN1, KRCC1, CD58, MYO1D, CPZ, LTBP1, MFGE8, CST6, EFNA5, CFDP1, ZNF395, BEX1, ZNF534, MYL9, HSBP1L1, TFAP2A, SPATS2L, IGDCC3, IGFBP3, PAMR1, DDX47, CRACD, ITGA1, MAGI1, NXPH2, CDK5RAP3, RPL23A, LAMA2, KCTD1, PDGFC, SLC35A3, MATR3, RPL22, ROR2, WNK3, KLHL13, NICN1, TFDP2, LYPD6, TANC2, ARL6IP4, AFAP1, MYO16, STC1, TGFBI, NEBL, RPP21, EPB41L4B, SYNPO2L, COL2A1, ARHGEF10, SPTLC3, AGA, MAST4, GALNT1, LTF, DNAJC1, WWC1, ENOX1, TSTD1, KDELR3, U2AF1, ARHGEF3, TRPC1, TSPAN2, CADPS2, RBPMS, ZRANB3, NEO1, ASAP2, DYNLRB1, MYO5B, SLC39A1, CDH3, OXR1, NDUFA13, CHTF8, MICOS10, SMO, GNMT, SPAG16, NME2, MMP11, SULF2, GPC6, HS6ST3, CDON, SHANK2, PTP4A1, THSD4, PRKD1, PARD3B, PTPMT1, PDE10A, BIN3, BCAS3, COL5A1, CARHSP1, WFDC2, ILK, RFX1, MZT2B, VGLL4, HYPK, FZD6, ADAMTS6, RGS6, AUH, NGF, AIG1, PLCB1, TOMM5, RPS26, AUTS2, MIF, GPRC5C, PRKG1, AKAP9, ADCY8, RNASEH2A, AGRN, EIF4A1, CASK, KIAA1217, EYA2, IFI27L2, SPP1, ARL2BP, DLX5, SMARCE1, RNF180, SOX4, NPNT, IGFBP2, NTRK2, CNPY2, SUPT4H1, TCEAL4, FERMT1, PPP1R35, IGF1R, PRTG, SAMD4A, SPSB3, IRX3, COL19A1, CHURC1, FRMD4A, PRKCH, NCAM1, SCG5, TNRC6A, KCNT2, RNASE4, IDS, NDUFV2, UTP14C, SPAG4, SPNS3, ZNF608, SYN3, MXI1, LMO1, DAB1, ZNF593, EMC6, SLC2A13, CSRNP3, GLI3, TMTC2, KIAA0825, SEC62, NPR3, CD59, DDT, RFX3, BNC2, SMIM1, ZNF618, CNTN1, CLDN3, LRATD2, PTPRT, L3MBTL4, LIMCH1, BCKDHB, MBNL2, PHACTR1, MBD5, CNTN4, F5, SMAP1, CACNA1E, NEDD9, MAML3, APOE, UPK2, ATRNL1, PLEKHA5, PMEL, GGACT, GRHL2, RBM34, CEP112, IKZF2, DECR1, RPA3, SLC22A23, PTPRG, NBEA, COL18A1, TMEM132C, IRAK2, FNDC3B, PLD5, KRTCAP2, KCNH1, FGF12, NRIP1, SLC47A1, SULF1, SVIP, SATB1, CXCL12, NDUFB1, CECR2, CTHRC1, ROBO2, PPARA, SYT1, YPEL3, SGSM1, ST3GAL5, SYTL5, RAB40AL, MAGI3, PENK, LRP11, WHR1, SOX15, MAMDC4, FREM2, ITIH5, TMEM205, FKBP9, MRPS24, ZNF528, TMEM54, FLRT3, COMMD6, GET4, GTF2H5, PIN4

Column: mmc3.xlsx-Sheet1-Unnamed_6
Genes (55): CCDC88C, ERP27, PFKFB4, KANK4, OSBPL3, NR2F2, PLEKHA7, OCLN, MAP7, COLEC12, VPS4B, GDPD3, MED12L, PKP2, CTTNBP2, DSC2, EFNA1, ATP8B1, TACSTD2, ANKRD12, SPOPL, ESYT2, PLGRKT, TDRP, PLXDC2, SLC2A1, RGS16, ARV1, LRP2, DSP, TNFAIP8, ADK, KLHL24, TMPRSS13, RIPK4, RAB25, SLC25A26, AK4, SH3BGRL2, IPMK, KCNK1, ACADSB, CLDN4, FABP3, YPEL2, CCKBR, ADM, ENPEP, CRB3, ZNF253, TRIML2, SLC1A3, DOCK9, TBC1D12, SYNE2

Column: mmc3.xlsx-Sheet1-Unnamed_7
Genes (300): GCM1, AGL, PIN1, GRHL1, TCOF1, CDH1, NFE2L3, LRRC40, RBM47, FOLR1, STEAP3, NPM1, EXPH5, TET2, TMEM38B, TOMM40, ATAD3A, ACKR2, DYM, MIER3, DLX3, NIPA2, TUBB4A, DBR1, SLC23A2, ARMC7, SOCS6, ZNF273, MCM4, GJA5, NAGPA, MIIP, TMEM62, SRP54, NAA11, PROSER1, PLS3, TWF1, XPOT, MARVELD2, CEBPA, RPP25, CD55, TGFBR3, AMDHD2, TLE1, SH3KBP1, REEP1, MYOF, RRP1, LDHA, KBTBD6, HSDL2, SLC35C1, PKP3, TMEM68, GREB1L, PTGES, CDC42SE2, PIP4K2C, RASSF7, LAMA5, SNX2, PRPS2, GALNT6, SIRAL2, NAT9, PIM1, ZNF595, LLGL2, GCH1, KLRG2, DENND4C, MRTO4, CTNNA1, YES1, CCDC125, GCSH, SEC23B, RBM38, NIPAL1, UBXN2B, SH2D4A, FAM110A, FAHD2A, SETD3, PAK4, CHMP1B, ADAM17, ATP6V0A4, EXO1, DPP9, ARHGAP29, TXNRD1, CHMP1A, PREB, LAMA1, ASAH1, SUN3, SLC39A14, BLTP3A, HPGD, DYSF, DAG1, DIS3, SLC6A19, CCNE1, ABCG2, CBLB, RTKN, SYNGR2, B3GNT2, TMED5, TRPV3, ATP6V1C2, RAB35, MUL1, RFK, SLBP, SLC52A2, TFEB, SLC2A8, METTL13, COBL, F2RL1, IMP4, PKM, UTP15, ACOX1, CTU2, MAPKAPK5, PRODH, ACTR6, TMPRSS2, CD53, HIP1R, SEMA6A, ZFP82, A4GALT, TGIF2, NID1, GRHL3, EIF3C, LAD1, ZFP64, ZNF600, RAB11FIP1, OLFML1, DAB2, PLEKHF2, RPUSD1, MKRN3, ANXA3, EPCAM, C1GALT1C1, PER2, RCE1, SLC28A3, ERI2, FHL2, CHAF1B, ZMPSTE24, GCC1, PLEKHA6, SLC7A2, FAM91A1, NCDN, RHPN2, PWWP2B, SEMA4C, ANKRD6, TCIRG1, SP6, OSBPL2, GUF1, SLC7A7, CEBPG, NFS1, RP2, DNMT3L, CD47, GTSF1, ZFP42, UBE2J1, NCK2, HECTD3, NUAK2, RCL1, TSPAN14, CDC6, TENM3, LRRC58, FAM9C, HNRNPH2, ANKRD27, CLUH, KCNN4, SAMHD1, GRWD1, ODAM, SLC12A3, LAMP2, MTHFD1, SLC44A2, EZR, OLR1, GINS4, SUPV3L1, DDX28, RPA1, CSTF2, RNF138, TMX1, KNSTRN, AIF1L, MRGPRX1, MYCT1, TNIP2, GPRC5A, RHOBTB2, USP33, RNF126, SDE2, SPINT1, MOB3B, PPFIBP2, INA, HSD3B1, BCAT1, DOHH, EPB41L5, TRIP13, ZNF331, ADAM15, USF1, SLC2A3, GM2A, MRS2, TFAP2C, DPF3, ASAP1, TMEM168, CLDN7, HAVCR1, SLC7A4, POLR3E, FZD5, TSR1, ESCO2, SPPL2A, CDX1, SOAT1, GJC1, TJP3, TRAF3, PARD6B, TMTC4, TRERF1, WNT11, LRWD1, EFHD2, AKIRIN1, HUNK, TSSC4, FRMD4B, FLNB, LAMB1, DECR2, RAB17, ZNF845, PRSS8, CCZ1, PHKA1, TRIML1, CCDC117, TP63, ESRP1, SHROOM2, RBM14, STS, ABHD11, F3, PPARG, RHOU, ATP2C2, GATA3, PLEKHF1, SCAF4, TFCP2L1, BIK, RAB11FIP4, S100A16, GLDC, ZNF816, CTSC, NUS1, SLC19A2, RPS6KB2, MCAT, PKMYT1
